Gene lists read by software from the paper's tables and supplementary files (Rummagene). Names were converted to human gene symbols, whatever the organism studied; row order is not kept.

Genes (1960): ASH2L, IGHMBP2, MOS, ACTL6A, NACA, CDK7, LIMA1, SLC6A2, UBQLN4, GADL1, SLC26A3, RPS27L, KLHL27, SMC4, EME1, CDKN2D, MLLT10, TXNDC2, CLK2, CDS1, CMTR1, GTF2F1, GALP, WASHC2C, MAP2K6, CREB3L3, HTT, SUPT16H, KLHL42, PSMB5, RFC3, CEP95, UGGT1, UBE2W, EYA3, DDIT4, RBM34, DPF2, STK11, PALLD, VPS4B, ZNF484, CLEC4G, TDG, MED6, CCDC90B, LAMTOR5, LATS1, ABTB2, PFKFB2, MAPK1, PLAAT4, WDR89, CREBBP, LSM6, PLSCR1, PRPF3, CDKN1A, DCAF12L1, HNRNPF, FNIP1, UVRAG, SNIP1, MED10, TREX1, DEFB123, OTUB1, VRK1, AHSG, EIF3D, PAFAH1B3, CYP2A7, CDK2, PLK5, PRR14L, SPAG5, MFAP1, BARX2, MAP3K3, CUL2, CEP55, RAD9A, SLC30A9, METTL18, JUN, SPO11, ATRN, BLTP3A, POLG2, RBBP6, LMO7, TUBGCP3, AEN, PLS3, MBD4, PEX1, INO80B, ALKBH3, KRABD2, KCNJ8, KPNA2, PARP6, SLC28A2, ZRSR2, CLNS1A, FBXW7, FBXO45, MGA, CSNK1A1, AP5Z1, PARP3, MATK, ZSCAN5A, AMPD2, PPM1G, OXSR1, DNAJA3, PRPF38B, FLNA, TMEM230, RPS6KA5, TOM1L1, MED13L, CDKN2A, EPB41L2, POLA2, MED21, DMC1, LRP1B, RPS6KA6, FBXO6, PGD, ZCCHC8, KIAA1671, ARMC6, PSMD1, CHUK, BRAF, UTP18, PTMS, CDC5L, LGALSL, DDX17, CRIP2, AKR1C2, MED31, RBM4, ALYREF, GRB2, DDX42, FAM76A, USP24, ATP13A4, ARHGAP18, ATP2B1, POLD3, HERC2, POP1, DTL, APEX1, HDAC2, TSEN54, EGFR, HASPIN, MITF, AFDN, SMARCA4, GNA11, ATAD2, FAM241A, ARHGAP21, SENP3, MCM6, LENG1, SEC22B, CTH, SLC4A1AP, UBE2N, CDC37, GFUS, KDR, SPEN, EME2, INTS2, TERF2, LUC7L3, DAZAP1, PMAIP1, STMN1, GTF3C1, STK16, OBI1, LMNB2, ANKRD11, BIRC5, RPL27, B4GALT4, HNRNPC, ABL1, DYNC1I2, SP1, SFSWAP, GTF2H2C, GTF2F2, PSMB4, FEN1, ACACA, POLR2L, MLANA, TMEM242, N4BP2, POLQ, MDC1, KICS2, PKD1, FOXO1, PPP2R1A, CWC22, PMS1, CASP8AP2, DDX56, C22orf15, APTX, COMMD2, TRIM49, SAXO5, TNIK, NOSIP, EZH2, SUV39H1, AKAP1, CUL3, AASDHPPT, BRCA1, CELSR3, CGN, HDAC11, RARA, NSUN5, TXNRD1, KIF1B, RAD51, DNTTIP2, CCNG1, ERCC1, POLG, TOPBP1, NSMCE4A, PRAMEF17, CYRIA, PPP2R5C, ZC3H8, GSTM5, MIER1, RAD9B, HIC1, BLM, POGZ, LMOD3, MDM2, SYT16, MTMR2, USE1, XRCC5, CIDEA, CHD5, DNHD1, SLU7, ZBTB21, PRDX1, POTEB, C11orf71, NABP2, MAF1, HNRNPA2B1, PSMC3IP, RBM38, ATF1, DNAJB11, ARL2BP, FANCG, KRI1, NKG7, HERC1, SIK1, DDX19B, RIPK2, PNISR, IFT56, RASSF1, RRM2, BARD1, CDCA5, BTF3, PCNA, MAML2, ZGRF1, TERF1, CRNKL1, CCT5, SNW1, ZFP64, EPC2, PRKCB, RBBP9, MAP1A, UBR5, SGK1, PSMD13, LLGL1, NUFIP2, PSMG2, MSH5, BABAM2, RUNDC3B, MOB1A, YY1, RHOA, STK24, EIF4EBP1, IL13RA1, POLI, VAMP2, MORF4L1, ZC3H13, ATMIN, SPATA13, BRSK1, INTS3, CCHCR1, PCDHGA10, HCFC1, ABHD17B, TRIQK, HMOX1, BAP1, NARF, CIRBP, POLR2D, DYRK2, H1-4, FN1, TCF20, AEBP2, H3C14, ZNF462, PACS1, ACD, NDRG2, PCDHB7, OPRD1, VCP, STUB1, TNP1, CCNC, DHX35, FAM24A, MCM7, GPRC5A, DGKZ, SLC9A1, USP20, PPP1R7, PARPBP, AK6, ZMYM4, PHLDA3, ITGAV, POLE, UBXN7, ACLY, INPP5E, UPF1, ZFYVE19, SMIM11, EHMT1, U2AF2, WNT8B, TCOF1, CDKN3, NOS3, MSH2, MCCC1, LYN, DDX6, ZNF830, ACOT13, CHD4, CD200R1, CDK5, HSPA4L, NEIL1, RTRAF, RAPGEF2, WRNIP1, PDXDC1, ASXL2, OR10K1, CSTF2T, FANCF, SIKE1, PRDM10, PSMD12, POLDIP3, PBK, PITPNM3, DARS1, PIK3R2, CCT4, SMIM12, PARP8, ABL2, CLASP1, MLH1, GSK3B, MMP9, MGMT, CPSF6, PDE1B, FGFR4, AMOT, ALKBH8, ECPAS, ZNF280B, PLK1, XPO1, CLIP1, PRUNE1, CKS2, CIZ1, PKD2L1, UBN2, PHAX, GPS1, MBTPS1, NABP1, RPS3, BCL9, MTDH, LRBA, PFAS, RBMX, PARP2, AKR1D1, RUVBL1, CTBP2, NHEJ1, KAT6A, ITGA6, TMEM250, ASCC3, SUPT6H, LATS2, TGIF1, WRN, HMGA1, RBBP8, SRRM2, SMARCA5, CFAP36, CENPF, TUT4, CEP97, HDHD2, MECOM, BEND4, NCAPH2, PKM, GPRASP2, C2CD5, PPP1R12A, ZSWIM7, SCGB1A1, OR2T11, MLH3, BBC3, RAB6A, CDC26, PARG, SYN1, MORF4L2, CCL3, MUS81, TSEN2, MYO6, NSUN2, ZNF264, INA, PRP4K, GADD45G, TRPM1, BID, PPP1R12C, MAPK14, CDC50A, OGFR, TAOK1, APLP2, SPATA31C1, MAD2L2, CARD19, MRAS, CCNY, MBOAT2, H2AC6, NFATC2, USP1, CREBRF, GDF5, DCUN1D1, USP16, SNRPE, TCEAL6, SNRNP27, MUC1, LIG4, INO80C, PHYHD1, CENPT, PHLDA1, ERCC5, SESN1, H2BC21, ADAT3, DOCK7, AHDC1, BAHCC1, CCNA2, MCM9, ACP1, SETX, THOC5, MPLKIP, ERCC2, IQCN, STARD7, USP10, SMC5, MTPAP, METTL3, BCCIP, N4BP2L2, ANKRD28, WDR43, ZFYVE26, PHC3, SF3B3, NDRG3, TAF1, TIGD4, LIPI, RAD54B, USP47, RBM6, PAFAH1B2, WIZ, USP6NL, MCM2, PBRM1, XRCC1, POLD1, IZUMO2, FAM76B, ZMYND8, FKBP6, DNMT3B, ZNF292, FKBPL, TH, NSA2, PAF1, TFAP4, PSMB8, CUL4A, ZNHIT1, CASP9, STK33, DVL2, TOP2B, MAD1L1, C11orf96, KRT24, RBM19, RNF20, TRIM21, ANXA2, CINP, UHRF1, RBM22, PSMA1, LSM4, LIG1, CDCA3, VPS72, TCEA1, HSP90AB1, POLR2I, PRODH2, SVIL, RAD51B, ZNF418, RSKR, PRPF6, ZFPM1, TERF2IP, ARFGEF2, ARID4A, USP15, PYCARD, ATE1, AHCY, ZHX1, CRY2, SNRPF, TOPORS, CEP170, XPC, PPP2R5D, PEA15, CLIC3, SYNJ2, UBE2A, GPRC5C, EID3, TARS1, RBBP4, ZNF365, DHX9, RNF19A, RPL13, PSEN1, RAD51C, TFPT, CTBP1, RDM1, COL1A2, TRIP13, MSH6, RFWD3, NUMA1, PSMB9, ZC3H14, ORC6, BUD13, RPA4, ZFP69B, LYSMD4, ZBTB18, TLK2, CCDC85A, B3GNT4, MFGE8, RPTN, IK, ZNF157, CEMIP, SIX4, HINFP, CLP1, CTNND2, MCL1, PMP22, HNRNPM, PPP1R2, ZSCAN22, FBXO31, HOXB5, NEK1, ATP8B1, NKAP, ZDHHC20, KRT81, BPTF, MON1A, FKBP4, TIPRL, LRWD1, TTN, VAV3, POLB, ZNF397, WAC, ANAPC5, PSMA4, SF3B1, PDE6D, FANCB, NUPR1, YWHAG, FAN1, PLCL2, DMD, NPM1, TMEM164, TPR, RAPGEF6, COX16, L2HGDH, ZC3H18, SAAL1, MMAB, ANKRD42, MMS19, SALL1, SSBP1, PSMB11, USPL1, PPP6R3, SCAF11, DNMT1, RIMS3, SF3A2, PTEN, BOD1L1, PAQR3, ATAD5, POLR2H, PCM1, OCLN, PHC2, CLASP2, SNRPB, RRM1, TAOK3, PSMD2, FADS3, BRWD3, NEK9, NEIL3, NR3C1, TADA1, KLC3, TIMP2, DVL1, DCPH1, UBTF, RAD1, ASTE1, SART1, RECQL4, SMPD1, RUVBL2, SUMO1, POLR2C, PRICKLE2, PALB2, GTF2H5, PRKCE, CASP8, ALKBH1, KAT7, SMC3, ZC3H4, ABRAXAS1, CSTF2, ZNF428, DLGAP5, HDAC1, HDAC4, ZRANB3, KCTD12, IL16, H1-0, UBL5, RFESD, YBX1, N4BP1, USF3, MECP2, GEMIN8, SPAG9, UBXN1, BATF3, BAG6, CABIN1, MRPS11, SP100, INO80E, RFC1, ROR2, EXO1, LRFN1, GABARAPL2, SIRT2, WDHD1, ILF3, CIDEB, PTPN13, CREB1, FANCI, MASTL, PABPN1, ZNF8, ORC3, SNRPD3, ZNF234, PPM1L, PPP4R2, SHPRH, PSMA5, PPIG, SCML2, SETD7, UBE2V2, RNF169, METTL8, PABPC4, MYOD1, CCNE1, NUBP2, NKTR, RANBP3, NONO, PHF3, NPAT, UBB, SMUG1, BAZ1A, UGP2, EEA1, RBM10, SPNS2, MAGED2, CHD7, CEP63, PARP4, CNTROB, MOB2, ATP2C2, CHD1L, AKAP9, NFRKB, MAPK12, AATF, FERD3L, AUNIP, LARP1, RHNO1, CDC73, NUDT1, IPO5, TENT4A, H3-3A, PKP4, SON, UBE2S, LPIN3, STX6, MBD3, TRAF3IP3, USP43, KIF13B, SSRP1, ZNF16, CD19, WBP11, EQTN, PKNOX2, SLC6A16, DAP3, TMEM145, C3orf38, ZNF574, DCLRE1B, PPP1CC, MYO10, IFI16, OR4K14, SNRPC, EXOSC5, SUV39H2, CCDC144A, IRF3, MSH4, TTC17, CKAP5, NFIA, MCM10, SF3B4, RFC2, MAP10, TIGAR, MAPKAPK2, MYO5C, GPR32, CNOT4, FEZ2, H1-10, HLA-DQA2, RBM14, TAB1, ABLIM1, ZDHHC9, RTEL1, KIF11, APEX2, POLL, SEM1, NFKBIA, ITGB1, CHAF1A, SHROOM4, PRMT1, EPS15, ZBTB2, ACTR8, RPS6KB2, THSD7B, COP1, RFX2, RAD54L2, UCHL5, SUGP2, ARHGAP35, PSMA2, KBTBD11, NFATC4, XRCC2, FBXL13, PSIP1, CHCHD6, MSL1, ADGRG4, OSBPL6, GJB1, IKZF3, CCDC86, SINHCAF, PIDD1, DTWD2, MED1, IFNGR2, CYP11A1, HIPK1, PHF23, ZNF318, ERCC6, ATP11C, RBM15, NR2C2AP, PTGFRN, EDC4, MAP3K19, LAMTOR4, CCNH, ITGAL, HP1BP3, IFIT3, MAEA, EIF3E, TP63, SLCO1B1, CANX, TRAF4, INTS13, HDAC6, ATXN3, CD44, SERPINB7, BRD8, H1-5, DNA2, CDC14B, MCTS1, MED19, USP34, NSMCE3, LRRC41, ARID1A, CCDC8, LIPA, CHRNA4, MRPS9, ISY1, IKBKE, MEN1, ZC3H11A, PWWP2B, PPP2CA, BAX, RPS6KA3, PPP1CA, ARHGAP39, EGR2, SCPEP1, FAAP100, PLEC, FNIP2, SLC75A1, APBB1, TUBB6, TERT, JMJD1C, NME1, TIAM2, CCND1, MAN2A1, U2AF1, LIPC, RADX, PUS10, PML, ART5, DHODH, POLR2B, WTAP, RAD51D, SMARCC2, EIF2S1, ZFHX3, RPRD2, DUT, GLB1L3, C5orf24, ASF1A, BCL2, CHPF, UCHL3, DYNC1H1, ERCC6L2, CDK1, SF3B5, BEGAIN, ESF1, WDR82, DAW1, SH2D3C, RBM25, SMARCA1, PSMD8, PAICS, ZDHHC17, PRMT6, RPS6, PBX2, ZKSCAN8, MYBBP1A, CDIP1, PAXIP1, SMC1A, RPGRIP1, THRAP3, TMEM192, ERCC8, CTNNA2, RAD21, FOXK1, PTPN14, IRS2, BAZ2A, COPZ1, MED8, UTP14A, FLT3, LGI2, DHX8, USP19, PIK3C2A, ERN2, HUWE1, ATP1B3, HSPA9, TOP2A, FUBP1, JAG2, ZNF335, NOP56, SMARCA2, SETMAR, ZBTB32, KANK2, ZRANB2, UTP3, ASB17, ANAPC2, PALM3, IWS1, GGA1, PSMD7, UBA2, SZT2, MIF4GD, UIMC1, SIMC1, ZFP57, ZSWIM5, TSSK4, MARCKSL1, SUN2, RECQL5, IL17D, EIF4A3, PTPN23, RNF168, PRDX2, SQOR, PTMA, LRRC42, SNRPD1, TFG, FAP, COPS7A, BABAM1, PHF5A, NIPBL, ERI2, LUC7L2, PROSER1, ERCC3, DAXX, MAP2, ZC3HAV1, SF3A3, PGAP2, GPATCH8, PSMD6, PTPN11, SLX4IP, TM4SF19, ARID1B, SYNCRIP, BNIPL, RAVER2, ZNF420, POLR2F, CFL1, FUBP3, TTK, PRKAA1, RGS12, IKZF4, SLC12A2, MYSM1, ZBTB10, RCC2, SBDS, LSM2, PSMA7, ILF2, POLN, ERH, ADAMTS16, SMAD1, CXCR4, MTCL1, PDK1, MDM4, WWOX, CRY1, DDIT3, CDKN1B, PNN, NEIL2, NSMCE1, ZFYVE28, EXOSC3, ANK3, CEP128, MPP2, PRDX4, CACNA1A, KDELR2, INO80D, FZD9, HTATSF1, PCDHGA3, SIRT1, LRRC36, ARHGAP30, KAT5, SND1, POLR2K, NSD2, ZNF616, HAVCR1, USP39, ELAVL1, ALS2, DHRS13, TONSL, MCRS1, APOE, SOD1, POLE4, MTFR1, QSER1, BAD, UBE2R2, XRCC6, HPF1, PRKAG2, MYOT, TBCB, PLEKHG1, HPS5, CARM1, CHTF18, LDHA, PPFIA1, HELQ, ZFC3H1, MCM8, YAF2, INTS7, MYOF, EPHB3, CD274, WNT1, PER1, EFTUD2, PRKAR2A, ZNF763, PTTG1, MRE11, ZNF879, MAP3K1, PABPC1, MRPS6, NEXMIF, BRME1, APP, GRIA2, TBC1D8, MRPL3, PARP10, MSLN, FANCA, BTG2, GRK2, NCAN, CYP2A6, RPL35, GNAZ, NKAPD1, WDR91, MED4, MYC, TLX2, WEE1, PSMD11, CNOT2, GTSE1, UBE3A, EMSY, ALMS1, BAG1, APPL1, NLE1, MSH3, TMEM107, ROBO2, POP4, PTPRO, MATR3, SERGEF, TUBB, GTF2H2, SLC25A6, PPP1R1B, FANCM, PSME3, FZR1, DDX39B, ATP6V0A2, PDX1, RNF8, PRPF31, ABCB1, MPG, PRPF8, PLK3, NDUFAF7, HIRIP3, SRRM1, TAF5L, SPDL1, NUCKS1, ROCK1, NXPE2, OGT, UBXN4, H2AX, MRPS12, SMG1, HLA-A, TBL2, TSSK3, DHPS, ETAA1, TRIM24, CUL4B, PSMD10, SFN, NRF1, PCDH7, ANKRD26, PSMB2, ING4, ERCC4, BCL7A, PPM1A, WDR44, NBN, GTF2H3, CDC16, ADRB2, PITPNM2, PIN1, MAB21L2, XAB2, IRS1, DNMT3A, ROCK2, KMT2A, PSMD3, CACYBP, TCF12, BRCA2, CCAR1, PSMC1, PCGF6, OR51F2, PBDC1, AFF4, RSF1, NAT14, TPX2, TTI2, PSTPIP2, DDX24, PARP1, PGBD4, RPS27A, SPRTN, PSMB7, H2BC9, UACA, RRP1B, SPPL2B, PHACTR4, TACC1, ZNF638, JMY, POLA1, SENP6, STK39, EIF2AK2, POU2F2, TOR1AIP2, MMS22L, MAPK8, NFKB2, ZNF281, DSPP, ODAD4, MTHFD2, RBBP5, SHLD2, AKAP8, EPHB4, PNPT1, ATP5MF, RPA1, BTN2A2, SLX4, TIMP1, EPB41L3, XPA, SOX4, RBM43, H2AZ1, CUX1, CCDC120, PRPF19, PNKD, CCNL1, FNBP4, POLR1G, ZNF226, PAPLN, HLTF, PIP4K2B, AGFG1, NSMCE2, PMS2, POLR2G, ING1, NCBP2, ENAH, GOLGA2, MARVELD2, ZNF286A, CASP10, ATM, RPAP3, BUD31, STXBP4, NDE1, TMPO, NRG1, GLP2R, MMP2, OXR1, FTO, IKBKB, CDK13, MRPS26, THAP4, PGR, EP300, MEAF6, MOV10, SLC1A1, TIMELESS, KMT5A, ATRX, CHEK2, SAE1, RNF181, KIF20B, SLK, PPP1R15A, DBF4, EEPD1, SNRPD2, TRIP12, PHF6, AFAP1L1, SLX1B, FOXO4, NOP10, ICE1, RPS6KB1, EHMT2, MAP3K2, RO60, YEATS2, DVL3, IRF7, RPAIN, ENSA, NHLRC4, ZZZ3, PCDHGA1, BUB1, EYA2, CIB1, TCEAL3, POU4F2, PRKDC, SLC25A36, ZNF600, YAP1, HSPE1, CENPE, LSM14A, ATRIP, FARSA, RFC4, DAZ4, DCLRE1C, HSPA4, RAD18, CLSPN, PLS1, ZBTB44, DDB2, TAF1C, RPA2, HSPD1, LBHD1, PVALB, IARS1, PSMA8, IKBKG, HMGB1, MANF, PDE3A, CSNK1E, FANCC, UBA1, CYTH1, RANBP9, ZMYND11, SCFD1, STAT1, PROKR1, POLH, RREB1, EYA4, TFDP3, LGR6, MAP3K20, LMTK3, E2F5, CPSF2, PSMF1, C7orf57, FOXJ2, MICA, PRKAA2, AHCTF1, ARK2N, FOXK2, PSMB1, TMEM132B, CAPS2, CDK9, E2F1, APC2, RPS6KA4, HSP90B1, FOXM1, STAT3, OR6V1, RFC5, TP73, PSME4, KIF22, ELL, SIRPB1, DLX6, SRCAP, UBE2B, WDR11, NCOA1, FAM114A2, HNRNPU, ADD1, DOT1L, ARHGEF12, BCLAF1, TUT1, LMNA, GTF2H4, PSMC3, MATN2, PAPPA2, FAAP24, HDAC10, CBX3, ST6GALNAC2, WNK1, RERE, PDS5B, GJA1, TMED10, PSMD14, HUS1, ZKSCAN4, VIM, MAD2L1BP, GNL1, CDC40, AP5S1, DDB1, PSME1, FIGNL1, ATF2, XIAP, RIGI, ELF1, CBX1, RPS6KA1, PSMB3, RAF1, MAEL, BRCC3, XRCC4, ATR, TOP1, APLF, PSMD9, CETN2, TMEM61, ATP23, NSD3, RALGAPA1, RNF216, SYBU, MAD2L1, SLC10A2, TRDMT1, GSK3A, SMR3B, ZNF287, ENDOV, CROCC, TXN, GNG5, BUB1B, AQR, MED17, SFPQ, PTPN20, ACSM5, TYMS, ZNF24, GTF2H1, PARN, SEPTIN6, ZNF787, SMU1, TAGLN2, VPS9D1, MYO9B, TTF1, PKP2, RAD51AP1, KIAA0586, TLE3, POLE2, AOX1, DOCK10, SDHC, DEK, CARF, DIDO1, PSMC4, PCBP4, FANCD2, COMMD8, EEF1AKMT2, SWSAP1, EPRS1, NASP, ALKBH2, TAOK2, ATXN1L, HSPA8, SEPTIN10, CHEK1, TWIST1, DISP3, TRAF3, BRIP1, KIF2C, CDRT15L2, MC1R, PNKP, MRPS35, CPNE8, POLR3E, TRAF2, MAP4K4, CUL1, DCK, CDCA8, SLC2A1, TRIM28, BCL6, PSMD5, PCK2, DFFA, CEP164, PSMC5, NOPCHAP1, KRAS, ZNF207, IQSEC1, SMNDC1, UBR1, UVSSA, SOS1, ZMAT3, PSPC1, FAM237A, HMGB2, PCLAF, TEX36, SF3B6, POLD4, KDM2A, PELP1, FYCO1, RCOR1, EWSR1, ATP6V1C1, GRAPL, ACAP2, OTUD7B, FUS, NAMPT, CTLA4, GEN1, USP28, ZNF711, TRAPPC1, DDX18, TMEM154, HIPK2, CHAF1B, BTBD8, LRRC34, TDP1, UBAP2, BDP1, KCNH4, NUAK1, SNRPA1, PLEKHO2, TMUB2, NTHL1, LIG3, POLR2A, NUDCD3, DPYSL4, EYA1, H1-3, YWHAZ, GML, BRF1, MORC2, NDUFB4, TDP2, REV1, SGO2, SDE2, PSMC2, DOCK11, RAD23B, ZNRD2, NUSAP1, MAPK3, TAF11, RPA3, NUCLEOLIN, ARIH2, SRC, SART3, ZBTB40, PRKCD, TLE6, ZC3HAV1L, HPS3, YIPF3, MUTYH, RUFY1, DCP2, FMN2, SWI5, BIRC2, FKBP5, TBC1D4, ZNF460, CSDE1, CLOCK, NDRG1, RAD54L, SSR1, MAPK9, SCAF8, HTR2B, FANCL, RIF1, SPATA18, TP53BP1, CGGBP1, CNOT12, UBC, KHSRP, RAD52, CDC42BPB, KIN, NUP88, BSCL2, NCAPD2, CDYL, KRT8, ZNRF2, NCOA6, RELA, RAD17, SH3PXD2A, MCM4, LCT, TSC1, NEK6, ATXN2L, SLF2, VPS26B, WDR33, SMC2, C10orf90, PSMB6, COPB2, DCLRE1A, INO80, RALY, AKT3, CHAMP1, ZNF608, SEMA3G, ESYT2, POLD2, LMNB1, SPPL2C, CCNO, PRCC, SFR1, CFAP44, SNRNP200, MAP4, JDP2, MNDA, UNG, BCL3, ZNF592, SMC6, MBD1, SMARCAD1, PLCG1, PAQR4, REV3L, TP53, DTX3L, APC, CDH17, PSMA6, POLR2E, MNAT1, HPCA, RNF213, GTF2IRD1, MX2, CASP3, ZNF180, ZMYM1, MAP9, LDLRAP1, SMC1B, CCDC82, TRIAP1, BRD2, APOH, NUP107, AKAP12, USF1, NEK11, FIMP1, XRCC3, VAV2, PSME2, G3BP1, HMGA2, FOXO3, UBE2D3, SNAPC3, OGG1, ACTR5, ZNF106, SEC16A, RNF138, TICRR, PSMC6, PCNP, CRADD, CADPS2, DNAJA1, POLK, ADNP, PSMA3, PPIE, NUDT11, SPDYA, PPP4C, DDI2, RAD50, MAST4, COBLL1, KLHL29, WRAP53, ACIN1, NIN, HOXB6, MAP1B, USP7, CSMD1, NUP205, PSMD4, PRRC2A, ESCO1, SSH3, POLM, SH3KBP1, SF3B2, FABP1, MCM3, LCOR, FSAF1, C8orf74, CAAP1, PHRF1, MYH10, LARP7, RAP1B, DDX1, SPEG, FRZB, DDX52, MED27, COPS3, INIP, TAF15, SMARCB1, BCL9L, AURKA, GABRR1, AMZ2, ZNF280C, HEATR1, SPG11, ABHD3, RBX1, TEFM, FAAP20, TIPIN, HELB, ZNF768, TBL1XR1, NCOA3, UBE2T, TCF19, C1orf174, UNC45B, UBAP2L, MED14, ARFGEF3, USP3, RECQL, NUCB1, CSNK1D, GADD45A, BCL2L11, TAF6L, RRM2B, RINT1, BCORL1, FANCE, MED9, FOXN3, RIMS4, RNF40, ABHD12B, MBD2, SF3A1, NSL1, GPR35, TTC5, RASAL3, ZKSCAN1, GAPVD1, RAD23A, TOR1AIP1, TREX2, BAZ1B, RB1, MLKL, POLR2J, TLK1
Column: pnas.2616452123.sd04.xlsx-shRNA_counts-Gene_symbol

Genes (2022): KIF22, RSF1, RFC5, RPA4, MAST4, CBX3, MED14, POLA1, COX16, MRAS, MBTPS1, DEK, SF3B6, NOSIP, CRY1, POLR3E, USP43, RPS6, XAB2, TWIST1, MTOR, BTF3, GNL1, PSMB9, PSMA5, SMR3B, CENPT, RNF138, SUGP2, PDX1, H2AZ1, POLE2, CHD5, SYNJ2, RCC2, CASP3, KIF13B, MED10, WBP11, PRAMEF17, FANCF, USE1, TCF12, FBXO31, RRM1, CLASP1, PRPF31, CFAP44, PPP1CA, LGALSL, SLK, SMU1, UGP2, SMARCC2, RNF168, POP1, WNT8B, RBBP6, FARSA, TOP2B, CEP95, CPSF6, ERCC8, FOXJ2, KBTBD11, BCCIP, CANX, PALLD, RBM34, LSM2, SUPT6H, MTPAP, ATP13A4, LRBA, SNRPD2, POLR2E, SMC1A, MTHFD2, PSMC6, ESCO1, TDG, TRIAP1, MORF4L1, IK, TERF2IP, STK33, SLC1A1, HSPA9, ALS2, ANK3, H2BC3, SF3A3, PCDHGA10, NUBP2, TREX1, MED27, ETAA1, FNIP2, KDR, SLU7, XRCC5, RAD1, HPF1, TENT4A, SPAG9, ERCC5, PPM1G, CCT4, NRF1, MC1R, INO80E, NDUFB4, HMGB1, CLIC3, CRNKL1, SENP3, SNW1, WASHC2C, PSEN1, MATK, SFN, MAP1A, FAM24A, TPX2, MNAT1, MRPS35, RUVBL2, IL13RA1, POLN, CUL2, RAD17, ASH2L, BAG1, ARFGEF2, AEN, PHF23, PRMT1, NUP205, DNAJA3, ERCC6L2, INPP5E, CTH, ZNF16, PRICKLE2, GADD45G, PAQR4, THG1L, VPS9D1, MRPS26, DCP2, CADPS2, POLR2J, BRD8, APOH, CDKN3, FANCG, TAGLN2, NCOA6, POLL, BRCA2, PSMC3IP, CFAP36, UVSSA, NAT14, ZNF711, GPR32, STUB1, RADX, EXOSC5, GEMIN8, GNA11, WEE1, PGD, CCND1, TRIM21, ERCC2, EPHB4, ZNF286A, SH3KBP1, DNTTIP2, ADGRG4, UHRF1, MBD4, PRKAG2, PROKR1, EHMT2, ARID1B, EGFR, GNAZ, TOPORS, VCP, HSPE1, ODAD4, KIF20B, CCDC8, MCM7, SF3B4, HSP90AB1, FEN1, POLR2I, TCEAL3, PELP1, CCL3, UBXN1, DISP3, TIAM2, PSMB11, ATP11C, ZMAT3, SAE1, CDH17, KIF2C, USP24, TDP2, TUBB, CHD1L, RPL35, ART5, OPRD1, PSMB5, CCDC82, SMUG1, COBLL1, FKBP4, POLR2G, ZNF418, TRIM49, DNAJB11, PARP2, JMJD1C, FBXO45, ZNF460, TCOF1, CEP128, ATR, ATRN, PSME4, DHPS, BBC3, DIDO1, POLD3, CDKN2D, PSMA6, NUP88, JAG2, CNTROB, PROSER1, PABPC4, PCDH7, SCGB1A1, PSPC1, TMEM132B, TOM1L1, PCDHGA3, FADS3, BIRC5, ZBTB44, DAZAP1, SF3B5, FOXK1, ALKBH2, SEMA3G, WDR44, PGAP2, KAT7, MON1A, SLC26A3, NTHL1, ORC6, N4BP1, AUNIP, AKAP1, PALM3, ESYT2, C1orf54, CLIP1, MMS19, CTNND2, KRT24, HSPA4L, STK16, ATP6V1C1, SCPEP1, PSMD2, APOE, SUMO1, HELB, FANCB, PSMA2, MRPS11, AHCTF1, MAP4, KLHL27, ZRANB3, BAX, SMC6, ZFHX3, MSH5, CCDC85A, ENAH, ABL2, SERGEF, EID3, RCSD1, SLCO1B1, RRM2, SLC9A1, KAT6A, USP1, PAPPA2, PTMS, USP3, RALY, BRME1, ADNP, QSER1, RAD54B, SHLD2, MYOF, BAHCC1, NEK6, PHC2, ATF1, CEP55, PSMB2, NKTR, RPS6KB2, CHAMP1, TAF15, RBBP5, EYA4, ZKSCAN1, BTG2, OBI1, DVL3, LIG1, TRAF3IP3, MBD2, NRG1, PARP4, PCDHB7, DCAF12L1, MCM10, RFESD, SLX4, RPS6KA4, ARIH2, TBL2, COPS7A, PBX2, NEIL3, CLNS1A, SAFB, MDM4, CHFR, PAXIP1, BCL7C, IRS1, XRCC6, METTL16, TERF1, YBX1, TUBB6, EIF3E, RINT1, PSME2, PTGFRN, CSNK1A1, TIGAR, KRAS, RPS27A, RNF40, BCLAF1, LGR6, GAPVD1, CASP8AP2, FZR1, XRCC4, TTI2, ATXN1L, CCNG1, CDS1, ENSA, PSMD8, MED4, TPR, CHD7, ZNF207, PRKAA1, C10orf90, ATP8B1, GALP, USP34, VRK1, AFF4, BRD2, ARL2BP, RAF1, CREB3L3, ZSCAN5A, ALYREF, DCLRE1B, RAD50, WRNIP1, ZNF318, ING1, BRAF, HINFP, TCF20, NSMCE4A, SPATA31C1, SPRTN, L2HGDH, CLSPN, CD44, RDM1, CYRIA, CRIP2, ZBTB32, BCL2, FAM237A, NKAP, STK11, BIRC2, SMAD1, KLC3, EWSR1, TMUB2, PRKAR2A, DCLRE1A, SLC2A1, NOS3, BRIP1, RALGAPA1, CHRNA4, RAD51, MAPK12, POLR2K, GADD45A, ATP2B1, PARN, RAD23B, PTPN23, CETN2, PSMB4, POLK, NHEJ1, CDC25B, PSMA3, CUL3, XPO1, LIG3, COP1, MED24, AHSG, ATAD2, ADAMTS16, TSSK3, ERCC3, LBHD1, ZNF638, FTO, POLI, LMTK3, PHYHD1, TH, TEX36, PITPNM2, SF3B2, STXBP4, MTFR1, KIAA0586, MBD3, HNRNPM, TMEM107, SBDS, PHIP, MAML2, ERH, RTRAF, BCL2L11, MGA, CDRT15L2, SMC1B, PKNOX2, METTL18, SERPINB7, PMS2, TMEM164, EEA1, NSUN5, PSMA1, SMARCB1, TGIF1, SAFB2, PTMA, SRRM1, BAG6, CDK7, LIPI, EIF3D, SLC6A2, EPRS1, STAT1, POLR1G, RSKR, PSMD3, POTEB, MORF4L2, CHD4, RAD54L, YWHAG, KLHL29, TAF6L, ERCC4, GTF2H4, RAVER2, IFT74, GGA1, MMP9, IKBKE, LENG1, ZC3H8, POLE, DDIT4, KHSRP, MCM3, SF3A2, ATM, HDGFL2, APC2, AKAP8, FANCM, SMARCA4, CEP131, GRK2, MFAP1, RIMS4, RAD9A, TLK1, NXPE2, KCNJ8, ZNF616, GRB2, XPA, FEZ2, NUPR1, OGG1, DYNC1I2, FAM76A, CACYBP, SHROOM4, ARMC6, ZNF600, DARS1, ANAPC1, CDCA8, RPS6KA1, EIF4A3, RBBP9, JDP2, BAD, NFRKB, KRT8, ATP23, MOS, FANCA, BAZ1A, COL1A2, RUFY1, UNG, CCHCR1, PDXDC1, BCL9L, NSMCE2, C11orf96, TTK, PKD2L1, PAPLN, NFATC2, MAPK3, RBM38, MSH2, AOX1, UBTF, DDI2, PHLDA3, PMP22, HERC1, GNG5, ZNF234, ZC3H18, SWI5, ANKRD11, ITGAV, RNF20, FERD3L, FOXO4, MMP2, CIRBP, PITPNM3, RPS6KA3, AP5S1, SFPQ, DDX42, DPYSL4, CDC37, FUBP1, ZNF484, USF1, EFTUD2, RPS3, LMO7, PKM, YIPF3, WDR91, PCNA, IWS1, ROR2, BRWD1, TRIP12, ZNF280B, SLC6A16, ZNF763, AKR1D1, ZNF420, SNRPB, PPP6R3, CREBBP, COMMD8, CDC50A, HLA-A, FIMP1, RBM10, RIGI, RAD52, LSM6, H3-3B, ESF1, HAVCR1, POLM, PSMA7, GTF2F1, ACSM5, HIPK2, INTS7, IKBKG, NEK1, MAP10, DOCK7, POLR2C, FKBP5, MBD1, ZKSCAN8, PSMD13, ACP1, TREX2, UBXN4, PLEKHO2, RANBP3, KDM2A, MPP2, GPR35, TSEN54, RBBP8, SFSWAP, CPSF2, CTNNA2, SF3A1, GTF3C1, SMPD1, PRKD3, PSMC1, ZFYVE26, CHEK2, MX2, STK38L, INTS13, UBE2T, NSMCE3, TERT, TAF11, NCAN, BCORL1, OTUD7B, NFKB2, PPP2R5D, DSPP, CAAP1, MTTP, LRRC36, HTR2B, HP1BP3, POLA2, FKBP6, LUC7L2, H2AX, MED1, PTPN20, RNF181, SSH3, METTL3, MAD2L1, HSPA4, FANCI, TNIK, RFC2, UBN2, MED17, PTPN14, NFIA, EQTN, RPL13, ROBO2, GTF2IRD1, CIDEB, ATRX, ZNF397, WTAP, PAFAH1B3, ARHGAP35, AATF, ACTR8, MYSM1, RAD51B, TICRR, USP47, SPDYA, PWWP3A, WDHD1, SMC4, LRP1B, TBC1D8, MAPK9, ARHGAP28, PSMC5, SIRT1, PML, INO80D, NCAPD2, GPRASP2, EXO1, DYRK2, WIZ, UNC45B, CSDE1, POLR2L, SIK1, MAP1B, SWSAP1, CREBRF, ITGAL, TMED10, SPPL2B, MARCKSL1, UBE2D3, SLTM, GPRC5A, PSMF1, VPS4B, CYTH1, SETD7, ZDHHC17, LLGL1, ABHD12B, FANCE, LMNB2, XRCC1, BCL7A, CCNY, TSSK1B, PHC3, NOP10, C11orf71, FAAP24, FNBP4, KRT81, XRCC2, PPP1R1B, TLE3, CDC5L, RBMX, DDX56, MLH3, EMSY, RRM2B, CASP2, HNRNPC, SCFD1, TMPO, CARF, SND1, BUB1, COPB2, SYT16, TFAP4, CDC25A, ASXL2, INTS2, PTPN13, PAICS, TRAPPC1, SPEN, GTF2H2C, MED19, PTPRO, ZNF462, USP16, PRKDC, SNIP1, POLG2, EEF1D, TXNRD1, AKAP12, GTF2H3, THOC5, LDLRAP1, PSMD5, SETX, TRIQK, SNRPC, TP63, SPAG5, CENPX, FAT1, MUTYH, LDHA, WRN, BAZ2A, TLK2, UBE2B, SNRPA1, CLOCK, PDE6D, CELSR3, RAP1B, ZBTB2, H1-4, H1-10, SEPTIN6, PRODH2, RBM22, ANKRD13A, BRSK1, HMGB2, TAB1, IRF3, SVIL, ELL, PKP2, TEFM, TRIM28, CKAP5, ZNF281, LAMTOR4, ZNF8, SLC4A1AP, GSK3A, SGK1, GTF2H5, CASP9, LATS1, RPS6KA6, ZSCAN22, MYBBP1A, CNOT4, RAD54L2, N4BP2L2, FLNA, RNF213, CWC22, ZNF180, GLP2R, FANCD2, RIPK2, KICS2, POP4, OTUB1, USPL1, PMAIP1, SYN1, ZNF24, PSMB8, RUNDC3B, ZNF106, PRPF19, TMEM154, LSM4, RIMS3, CPNE8, SFR1, POLQ, PRDX1, HDHD2, STK24, ZNF226, PDPK1, ZFP57, ABHD17B, CDC40, RPTN, TXNDC2, NCOA3, USP6NL, MAPK8, CNOT12, PRCC, PCGF6, NBN, DDX18, RBM4, E2F5, TBCB, PMS1, SNRPE, ZFP69B, RAB6A, KMT2A, NCOA2, SHC1, TACC1, ECPAS, EPHB3, ZCCHC8, ERI2, RRP1B, ZMYM1, USP39, ZNF574, CNOT2, AHDC1, CDC42BPB, FBXO6, LPIN3, BARD1, TUT1, MAPK1, ZNF264, AKT2, UBAP2L, UTP14A, PCM1, PPIE, TOR1AIP1, NABP2, PLCG1, KANK2, RPRD2, WDR33, MOB1A, ZNF335, IFNGR2, XIAP, CREB1, DOCK11, SOD1, C3orf38, COPS3, RFX2, RIC8A, NDUFAF7, AEBP2, PSMB1, PSMC2, MPG, EXOSC3, ABTB2, TRIM24, REV3L, MRE11, HMGA2, NEIL2, EPB41L2, SRC, ACTR5, CEMIP, DNAJA1, TAOK2, DOCK10, ARHGAP21, MAP3K19, PHRF1, PUS10, NSUN2, GTF2H2, SIKE1, RASSF1, CDK1, HERC2, CTLA4, POLD1, HNRNPU, CUL4A, ROCK1, AHCY, PRPF8, N4BP2, DOT1L, MEN1, SPO11, DTL, DDX52, FOXK2, POU4F2, GML, JMY, SCML2, AKT3, PBK, TCEAL6, ARID1A, CROCC, CIDEA, STX6, NKG7, U2AF1, CASP8, LIPC, EYA3, DBF4, CSNK1E, RAD23A, HPS3, GSK3B, PABPN1, RNF19A, MTDH, SLC28A2, VAMP2, MED31, FABP1, MSL1, ITGB1, WNT1, TIPIN, APPL1, DDX19B, METTL8, CDC25C, RPA2, PSMA8, LSM14A, SUN2, ABLIM1, GADL1, STARD7, PGBD4, ARFGEF3, C7orf57, SMARCA1, RECQL4, ZNF157, MAP9, POLR2B, CDC73, NPM1, SPNS2, ZHX1, CBX1, MRPL3, DDX24, DHX35, NUCKS1, POLG, ERCC1, ZMYND8, TRDMT1, PCK2, TIGD4, CDKN2AIP, EZH2, RNF169, APLP2, MFGE8, HPS5, LAMTOR5, PAQR3, C8orf74, NCAPH2, RFC3, BAP1, MECP2, LMOD3, TMEM192, TFG, SMC3, PHF3, UBL5, GRAP, EYA1, UBB, CEP164, PDS5B, MIF4GD, SLC10A2, AMOT, MAPK14, ATRIP, HASPIN, HUWE1, SSR1, PSMA4, HUS1, RNF8, CDCA3, DDX39B, PALB2, THAP4, SMARCA5, MAP3K3, NEK11, ELAC2, PNISR, TMEM230, H1-0, B3GNT4, MED6, TADA1, CINP, FAAP20, FOXM1, TONSL, NSD2, TIMP2, HLTF, MAD2L1BP, HDAC1, RHNO1, NARF, EIF4EBP1, AP5Z1, SMARCAD1, POU2F2, GABARAPL2, OSBPL6, NUCB1, ZFYVE28, ZFYVE19, CYP11A1, DNHD1, EHMT1, ZBTB40, CENPE, CSTF2, MLLT10, ISY1, PLAAT4, DDB2, BTBD8, UGGT1, ASF1A, SPZ1, EME1, TAF1, MATR3, GTF2H1, TSC1, USP19, KDELR2, BATF3, CEP63, RTEL1, FAAP100, PPP1R2, POLE4, USP28, TMEM242, BCL3, NDRG3, NDE1, HMOX1, THRAP3, PVALB, GTF2F2, PRPF3, RELA, HIC1, H4C14, TAF5L, PSMD14, PYCARD, BEND4, USP20, IFIT3, PHAX, CDK13, CCDC90B, TFDP3, VAV2, MCM6, RO60, MAN2A1, PIDD1, TAOK1, NSD3, MOB2, PPP1CC, SAXO5, KRTAP12-3, ROCK2, LRRC42, SYBU, CSTF2T, USP15, CCNL1, ARHGAP30, DVL2, SNRPF, OR6V1, TUT4, SMNDC1, POLD4, SEC16A, BUD13, HIPK1, ATP5MF, PIK3R2, PIN1, FAM76B, ZNF428, SLC25A36, YAP1, NCBP2, ZC3HAV1, SON, CDK5, MEAF6, NKAPD1, DDB1, LYN, PABPC1, ICE1, NLE1, PSMD1, SUV39H1, TTF1, SH3PXD2A, ERCC6, MUS81, NUSAP1, NEXMIF, ZC3H13, POLR2D, PCDHGA1, PSMD4, CSMD1, CDK2, FGFR4, KMT2B, LARP1, CMTR1, PCNP, KMT2D, PSMC3, MCL1, NACA, SMC2, STK39, SLC25A6, BLTP3A, HSPB1, CABIN1, PPP1R15A, NPAT, SNRNP27, AMPD2, BUD31, ANKRD28, TP53, DAP3, ABL1, MAEL, PRKAA2, ZNRD2, OR51F2, WDR43, PHF14, RAD9B, TRPM1, CDKN1A, TOP2A, LIPA, ANXA2, MAP3K2, NONO, UTP18, SNAPC3, KMT5A, RPS6KB1, RPS6KA5, WRAP53, RBM14, APP, CDCA5, PPP2R5C, CUL4B, PBRM1, MIER1, ATE1, H2BC9, BARX2, BRCC3, SRRM2, BOD1L1, CHPF, MYH10, MAB21L2, POLB, MNDA, ILF3, SZT2, RAD51C, TCEA1, ANKRD26, ANAPC2, CLEC4G, PPFIA1, WAC, GJA1, SYNCRIP, REV1, RGS12, ANKRD42, ZNF280C, RPL27, RNF216, MCM8, EPC2, FBXL13, GABRR1, MAPKAPK2, MLKL, STMN1, TSSK4, LRFN1, NAMPT, NUMA1, CHD6, PARP8, FBXW7, MSH3, PFKFB2, RBM19, TBL1XR1, LGALS3, UBE3A, PRP4K, JUNB, TCF19, GLB1L3, FYCO1, MITF, MAP2K6, SMG1, MECOM, MRPS12, APTX, EP300, MLANA, RFC1, ELAVL1, SP1, NSL1, UBXN7, ATXN3, MCTS1, IKZF4, WWOX, XRCC3, MAEA, KRTAP11-1, SMIM11, PARP6, FANCC, OCLN, RASAL3, SOX4, TMEM145, SPATA18, PLK1, CHAF1A, PPP2R1A, EGR2, OXR1, IKZF2, HSPD1, CRADD, CCNH, SF3B3, PHACTR4, CCNE1, POLR2A, MCM2, TIMELESS, FUBP3, PSMD10, PLCL2, DHODH, BNIPL, CLASP2, OGT, PPM1A, OR4K14, CRY2, MORC2, BABAM1, ARHGAP18, GTSE1, SEC22B, PIP4K2B, CCDC120, ZFPM1, OR10K1, CHAF1B, LMNA, UCHL3, NIPBL, SESN1, DTX3L, DCK, GPRC5C, SGO2, PHF5A, SALL1, PSMD11, ATP10A, NASP, AURKA, ADAT3, USP7, USP10, INIP, SIX4, MYOD1, OGFR, HPCA, PRKD1, MAP2, PNPT1, ACD, DHX8, PRR14L, BCL6, TYMS, VPS26B, GPATCH8, TDP1, CCAR1, SMARCA2, IRS2, EIF2S1, CTBP2, FZD9, ZNF608, ZC3H14, MAP3K1, ZGRF1, ASTE1, PLS3, HDAC2, GSTM5, DMD, SEPTIN10, HTT, TP73, C2CD5, PHF6, NUCLEOLIN, NSA2, GEN1, PPP1R12C, RBM15, SLX4IP, ARHGAP39, KIF1B, MAD1L1, ATMIN, UTP3, EPS15, UBR5, SRCAP, SNRNP200, HIRIP3, PDE1B, EME2, HSP90B1, PHLDA1, LCT, CKS2, MRPS9, IQCN, PPP4C, ZSWIM7, CEP170, AQR, ZC3HAV1L, FOXO3, NME1, RBX1, MSH4, BRCA1, UBA2, IKBKB, TOP3A, HMGA1, RBBP4, KRTAP5-1, ABHD3, DCUN1D1, AGFG1, KRI1, KIAA1671, TARS1, TBC1D4, KCNH4, TUBGCP3, UBA1, UBAP2, PLEKHG1, XPC, E2F1, COMMD2, BID, CCAR2, SMIM12, PTPN11, PCLAF, CDC16, MOV10, RFWD3, TIMP1, RHOA, MCRS1, SART3, CCNC, TTN, TRIP13, CHEK1, MAGED2, IL16, WDR82, HEATR1, MED21, GPS1, PDE3A, DDX1, FAM114A2, FN1, AKR1C2, FKBPL, ZBTB10, PRKCB, SPATA13, CDC26, PSMD6, NUAK1, TM4SF19, HSPA8, RARA, PAF1, AFAP1L1, ASCC3, CXCR4, RB1, DAZ4, KPNA2, MYC, EEF1AKMT2, PLEC, POLR2H, CCT5, SIRPB1, SCAF8, ANAPC5, FANCL, PSMB7, RAD18, G3BP1, ABRAXAS1, MCM4, ZNF879, DHX9, NUDT11, PAFAH1B2, AKAP9, CASP10, BRF1, SSRP1, ZMYM4, NFKBIA, MED13L, PRMT6, DNMT1, DNA2, SUV39H2, C5orf24, GOLGA2, MATN2, PARG, THSD7B, NEIL1, CDC14B, HDAC11, CHCHD6, NOP56, SEM1, MAP3K7, SAAL1, ERN2, ALKBH3, RAD21, UBQLN4, MMAB, MBOAT2, ST6GALNAC2, TSEN2, ATP2C2, PRDX4, RPA3, HDAC10, NABP1, UACA, CACNA1A, LUC7L3, HCFC1, INTS3, PPM1L, SSBP1, SNRPD1, CD19, KAT5, RAPGEF2, FYN, BRWD3, SART1, C1orf174, TOP1, ENDOV, TMEM250, OXSR1, CD274, SP100, SLC30A9, EEPD1, MRPS6, NEK9, GFUS, ZBTB21, TTC17, DPF2, INO80C, FSAF1, PSME3, MMS22L, GJB1, FUS, UBE2N, PRUNE1, CGN, PARPBP, DAW1, PPP2CA, OR2T11, PSIP1, CCDC86, HDAC6, ABCB1, ITGA6, SNRPD3, ZNRF2, MCM9, DDX6, ACACA, CFL1, PTEN, SDHC, MAD2L2, ZC3H11A, U2AF2, CYP2A7, SPPL2C, IFT56, HOXB6, KIF11, KRABD2, KCTD12, RERE, NFATC4, SMC5, ZNF830, MANF, ALKBH8, SDE2, MTCL1, MICA, SLX1B, ALMS1, YAF2, DCPH1, HNRNPF, B4GALT4, FAN1, PKP4, NR2C2AP, PRPF6, DOK1, BABAM2, HELQ, LIMA1, ARID4A, HNRNPA2B1, UBE2W, PLSCR1, TRAF3, BUB1B, HLA-DQA2, RECQL5, UBE2A, DTWD2, PSMB3, CSNK1D, NUP107, SCAF11, PER1, PNKP, PGR, CDKN2A, SLC75A1, EP400, ZMYND11, CEP97, VIM, CHUK, TRAF2, APC, POLD2, MARVELD2, PSMD9, MYOT, SPG11, VAV3, UBE2R2, INO80B, BDP1, LCOR, SLF2, CARM1, YEATS2, DHRS13, TFPT, CD200R1, H1-5, FRZB, DAXX, IQSEC1, PRDM10, IARS1, SPEG, PPP1R7, ADRB2, CUX1, IZUMO2, ARK2N, RBM25, SARS1, PPP4R2, NDRG2, H3C14, CGGBP1, BSCL2, PRDX2, RBM6, TMEM61, RFC4, MDC1, TTC5, INO80, RAD51D, EYA2, TLX2, VPS72, UBC, ZNF292, DMC1, FOXO1, NSMCE1, TOR1AIP2, APEX1, EIF2AK2, UBE2V2, BLM, ADD1, LRRC34, APBB1, H1-3, PSMD7, CDK9, NR3C1, RAPGEF6, BCL9, LRRC41, TERF2, CTBP1, ZNF768, PSMC4, APEX2, PLK5, MDM2, NHLRC4, POLR2F, ATXN2L, AK6, LARP7, MSH6, SUPT16H, SIMC1, MGMT, LATS2, UCHL5, POLH, FMN2, PFAS, LRWD1, MYO10, ZDHHC20, PTTG1, MYO9B, ZNF592, CLK2, MAP4K4, WNK1, PWWP2B, ACTL6A, TRAF4, ZZZ3, DNMT3B, SPDL1, ELF1, NUDT1, NUFIP2, RIF1, MSLN, YY1, AFDN, DNMT3A, DVL1, MAF1, KIN, MED8, ACLY, ZC3H4, FNIP1, GINS2, PRKCD, ORC3, PEX1, JUN, SHPRH, BEGAIN, INA, RPAP3, DLX6, FIGNL1, SQOR, SF3B1, TOPBP1, MUC1, PACS1, FAP, MED9, PRKCE, IRF7, AKT1, ZNF365, ACAP2, CIB1, HOXB5, CCNO, PPP1R12A, PCBP4, PARP3, RREB1, ACOT13, PIK3C2A, NDRG1, UPF1, CHTF18, PBDC1, PLS1, ZBTB18, ING4, ZFC3H1, DYNC1H1, CARD19, RAD51AP1, UVRAG, AMZ2, ZNF787, IGHMBP2, IFI16, DDX17, USF3, PNN, POGZ, FOXN3, CUL1, AASDHPPT, TBX1, PSTPIP2, SINHCAF, PPIG, RPS27L, LMNB1, APLF, NOPCHAP1, DCLRE1C, NCOA1, PNKD, LGI2, MCCC1, PARP10, ZNF287, RECQL, HDAC4, YWHAZ, GDF5, MTMR2, SENP6, ILF2, TIPRL, RPAIN, UBR1, TAF1C, ATP6V0A2, PRPF38B, SIRT2, STK38, LYSMD4, RPA1, FAM241A, TAOK3, MARS1, PSMB6, POLDIP3, PURB, UIMC1, EPB41L3, LIG4, RUVBL1, FLT3, MLH1, MYO6, C22orf15, IPO5, CCDC144A, RBM43, PARP1, ZFP64, IKZF3, DUT, COPZ1, CENPF, ZRANB2, NIN, ASB17, PSME1, GRIA2, HTATSF1, TNP1, DGKZ, TXN, IL17D, CYP2A6, TLE6, CIZ1, SLC12A2, RANBP9, PLK3, CDIP1, PSMD12, CDYL, BTN2A2, CDKN1B, KLHL42, ARHGEF12, NUDCD3, TP53BP1, MYO5C, ATF2, CCNA2, H2AC6, UBE2S, BAZ1B, EDC4, RPGRIP1, BPTF, RAB2B, ZKSCAN4, ZDHHC9, CAPS2, MAP3K20, WDR89, ALKBH1, PSMG2, ATP1B3, DEFB123, PEA15, TRMT6, DLGAP5, PRRC2A, STAT3, DDIT3, SETMAR, MASTL, ZNHIT1, ACIN1, ICE2, SH2D3C, RCOR1, ZRSR2, DFFA, ATAD5
Column: pnas.2616452123.sd04.xlsx-Analysis-Gene_symbol; pnas.2616452123.sd04.xlsx-shRNAvsCRISPR-Gene_symbol; pnas.2616452123.sd05.xlsx-shRNAvsCRISPR-Gene_symbol

Paper: PMC13552660 (part 2 of 3)
